Gene lists read by software from the paper's tables and supplementary files (Rummagene). Names were converted to human gene symbols, whatever the organism studied; row order is not kept.

Genes (2141): A4GALT, AACS, AAMDC, AAMP, AAR2, ABCA1, ABCA10, ABCA6, ABCA9, ABCB11, ABCB5, ABCC9, ABCD2, ABCD4, ABCG1, ABHD14B, ABHD15, ABHD5, ABI3BP, ABL2, ABLIM3, ABRAXAS1, ACAA2, ACACB, ACADS, ACAP2, ACBD3, ACCS, ACER2, ACER3, ACKR1, ACKR2, ACKR3, ACKR4, ACLY, ACO1, ACOT1, ACOT2, ACOT4, ACOX1, ACP2, ACP5, ACSL1, ACSM5, ACSS2, ACSS3, ACVR1, ACVR1C, ACVRL1, ADA, ADAM12, ADAM15, ADAMTS1, ADAMTS10, ADAMTS12, ADAMTS15, ADAMTS2, ADAMTS5, ADAMTS9, ADAMTSL4, ADAP2, ADCY3, ADCY4, ADCY6, ADGRA2, ADGRF5, ADGRL4, ADH1B, ADH5, ADIPOQ, ADIPOR2, ADIRF, ADM, ADM5, ADNP2, ADPGK, ADPRH, ADPRM, ADRA1A, ADRA2A, ADRB2, AFAP1, AFAP1L1, AFF1, AFG2A, AGFG1, AGMO, AGPAT2, AGPS, AGTR1, AHCTF1, AHNAK, AHR, AIDA, AIFM2, AIRIM, AKAP12, AKAP8, AKR1C1, AKR1C2, AKR1C3, ALDH16A1, ALDH2, ALG10B, ALG5, ALG9, ALKBH1, ALKBH2, ALKBH3, AMMECR1L, AMOTL2, ANAPC10, ANGPT1, ANGPT2, ANGPT4, ANGPTL1, ANGPTL2, ANGPTL4, ANGPTL5, ANGPTL8, ANKLE2, ANKRD12, ANKRD29, ANKRD53, ANO10, ANO2, ANO6, ANTXR2, ANXA11, ANXA2, ANXA2R, ANXA5, ANXA6, ANXA7, AOC2, AOC3, AOX1, AP1M1, AP3B1, APBB1IP, APBB2, APEX1, APIP, APLF, APMAP, APOD, APOL3, APOL4, APOL6, APOLD1, APPL1, APPL2, AQP1, AQP7, AQR, ARAP3, ARCN1, AREG, ARFIP1, ARHGAP1, ARHGAP17, ARHGAP20, ARHGAP24, ARHGAP28, ARHGAP29, ARHGAP31, ARHGAP42, ARHGDIA, ARHGEF15, ARHGEF40, ARHGEF7, ARID4A, ARID5B, ARIH1, ARL14EPL, ARL15, ARL2BP, ARL6IP5, ARL6IP6, ARNT, ARRDC2, ARRDC3, ASAH1, ASAP1, ASAP2, ASPH, ASS1, ASXL1, ATF1, ATF4, ATF6, ATF7, ATF7IP, ATG12, ATG14, ATG7, ATL3, ATOSA, ATP23, ATP6V0A2, ATP8B4, ATRAID, ATXN1L, ATXN3, ATXN7, ATXN7L1, AVPR1A, AXL, AZI2, B2M, BACC1, BACE2, BAZ1A, BAZ2A, BBS10, BCAR3, BCL2L1, BCL2L13, BCL6, BCL6B, BCLAF1, BDKRB2, BFAR, BICC1, BICRAL, BIN3, BLOC1S5, BLOC1S6, BLVRA, BMP1, BMP2, BMP6, BMPR2, BNIP2, BNIP3L, BOK, BPHL, BPNT2, BRI3, BST1, BTBD6, BTD, BTF3, BTG1, BTNL9, BZW1, C11orf58, C14orf180, C15orf40, C17orf58, C19orf12, C1QC, C1QTNF1, C1QTNF5, C1QTNF9, C1R, C1RL, C1S, C20orf202, C2CD2, C2CD4B, C3AR1, C6orf141, CABP4, CACHD1, CACNA2D4, CACUL1, CALB2, CALCOCO2, CALCRL, CALHM2, CALHM5, CAMK1, CAMLG, CAPN2, CAPNS1, CAPZA2, CARD10, CARD6, CARD8, CASP10, CASP2, CASP4, CASP7, CAST, CAT, CAV1, CAV2, CAVIN1, CAVIN2, CBLB, CBR3, CBX3, CCDC107, CCDC152, CCDC170, CCDC174, CCDC178, CCDC50, CCDC59, CCDC69, CCDC71, CCDC71L, CCDC85A, CCM2L, CCN1, CCN5, CCND1, CCNDBP1, CCNH, CCNT1, CCNYL1, CCRL2, CD151, CD163, CD164, CD200R1, CD209, CD248, CD276, CD28, CD300LB, CD300LG, CD302, CD320, CD33, CD34, CD36, CD4, CD44, CD46, CD59, CD63, CD68, CD74, CD81, CD84, CD93, CDC14B, CDC27, CDC37, CDC42, CDC42EP2, CDC42EP3, CDC42EP4, CDC5L, CDC73, CDH5, CDKAL1, CDKL1, CDKN1C, CDKN2B, CDKN2C, CDO1, CDV3, CDYL, CEBPA, CEBPB, CEBPD, CEBPZ, CELF2, CENPC, CENPO, CEP112, CEP120, CEP57L1, CEP68, CEPT1, CERT1, CFAP97, CFD, CFH, CHD1, CHD9, CHIT1, CHMP3, CHRAC1, CHST12, CHSY1, CHSY3, CIDEA, CIDEC, CILP, CIMAP1B, CIZ1, CKS1B, CLDN5, CLEC10A, CLEC14A, CLEC1A, CLEC2B, CLEC3B, CLIC1, CLK1, CLMN, CLMP, CLSTN2, CMA1, CMIP, CMKLR1, CMPK1, CMTM3, CMTM8, CNGA1, CNN3, CNOT12, CNOT6L, CNOT8, CNPPD1, CNR1, CNTFR, CNTLN, CNTNAP3B, COBLL1, COL15A1, COL25A1, COL4A1, COL4A2, COL5A3, COL6A2, COL6A3, COLEC12, COLGALT1, COMMD2, COP1, COPB1, COPS2, COPZ2, COQ10B, COX14, COX4I2, CPA3, CPD, CPM, CPNE2, CPNE8, CPXM1, CRBN, CREB1, CREBRF, CREG1, CRIM1, CRK, CRLS1, CRTAP, CRTC2, CRTC3, CRYBB1, CRYBG3, CSAD, CSF1, CSF1R, CSGALNACT1, CSNK1E, CSNK1G3, CTBS, CTDSP1, CTDSPL2, CTHRC1, CTIF, CTNNA1, CTSG, CTSK, CTSL, CTSO, CTSZ, CTTNBP2NL, CUTC, CWC22, CWF19L2, CX3CL1, CXCL12, CXCL14, CYB5A, CYB5R3, CYBRD1, CYGB, CYP19A1, CYP1A1, CYP20A1, CYP26B1, CYP4B1, CYP4X1, CYREN, CYTH3, CYYR1, CZIB, DAB2, DAZAP2, DBN1, DCBLD1, DCLK1, DCLRE1B, DCLRE1C, DCN, DCSTAMP, DCUN1D3, DDAH2, DDI2, DDR2, DDX18, DDX19B, DDX21, DDX42, DDX50, DDX59, DDX60, DDX60L, DEDD, DEFB124, DEFB132, DENND3, DENND4C, DENND6A, DEPP1, DERL1, DGAT1, DGAT2, DHDDS, DHRS12, DHRS3, DHRS7B, DHX15, DHX38, DHX40, DHX8, DICER1, DIMT1, DISC1, DLC1, DLL4, DLST, DMRT2, DMRT3, DNAH1, DNAJC17, DNMBP, DNPEP, DOC2B, DOCK6, DOCK9, DOK1, DPP4, DPRX, DPT, DPYD, DRAM2, DSE, DSG2, DTD2, DTWD1, DTX1, DUSP1, DUSP11, DUSP23, DUSP4, DUSP6, DVL3, DYNC2H1, DZIP1L, EAPP, EBF1, EBF2, EBF3, ECD, ECE1, ECHDC1, ECHDC3, ECHS1, ECM2, ECSCR, EDEM2, EDN1, EDNRA, EDNRB, EEA1, EEF1A1, EEF1AKMT3, EEF2K, EEPD1, EFCAB14, EFNB2, EGFL7, EGFLAM, EGFR, EHD2, EHD4, EIF1, EIF2A, EIF2B1, EIF2B3, EIF3D, EIF3E, EIF3G, EIF4A1, EIF4B, EIF4EBP1, EIF4EBP2, EIF4EBP3, ELAPOR2, ELF1, ELF2, ELK3, ELK4, ELMOD3, ELOA, ELOVL5, ELOVL7, EMC3, EMCN, EMILIN2, EML3, EN1, ENG, ENPP1, ENPP2, ENY2, EPAS1, EPB41L4A, EPB41L4B, EPB42, EPC1, EPC2, EPHB4, EPS8, ERAP1, ERCC5, ERG, ERI1, ERICH1, ERMAP, ERP44, ERV3-1, ERVFRD-1, ESAM, ESD, ESYT1, ESYT2, ETS1, ETV6, EVA1C, EVC2, EXOC1, EXOC2, EXT2, EYS, EZH1, F10, F13A1, F2RL3, F3, FABP4, FADS3, FAH, FAIM, FAM110D, FAM114A2, FAM124B, FAM13A, FAM13C, FAM162B, FAM180B, FAM193A, FAM204A, FAM241A, FAM43A, FAM76A, FAM76B, FAM89A, FAM91A1, FASN, FAXDC2, FBLN2, FBN1, FBXL12, FBXL3, FBXL5, FBXL7, FBXO17, FBXO31, FBXO38, FBXO4, FBXO8, FCGR2B, FCGRT, FCHO2, FEM1C, FERMT2, FES, FEZ2, FFAR3, FFAR4, FGD4, FGD5, FGF10, FGF2, FGF7, FGFBP2, FGFR1, FHIP2A, FKBP15, FKBP1A, FKBP9, FLI1, FLT1, FLT3LG, FLT4, FMO1, FMO2, FMO3, FNBP1L, FNBP4, FNDC3B, FNIP1, FNIP2, FNTA, FOLR2, FOSL2, FOXJ3, FOXN2, FOXN3, FOXO1, FOXO3, FPGS, FPGT, FPR3, FRG1, FRMD3, FRMD4A, FST, FSTL1, FTH1, FTL, FTSJ3, FUCA2, FXYD5, FYN, FZD4, FZD6, G0S2, GABPA, GABPB1, GADD45A, GALNT15, GALR1, GARRE1, GART, GAS1, GATA2, GATAD1, GBE1, GBP1, GBP2, GBP4, GCHFR, GDAP2, GDF3, GDI2, GDPD5, GEMIN5, GFPT1, GFPT2, GFRA1, GFRAL, GGCT, GGT5, GHR, GIMAP1, GIMAP2, GIMAP4, GIMAP5, GIMAP6, GIMAP7, GIMAP8, GINM1, GIPC3, GIPR, GJA4, GLDN, GLI3, GLIPR2, GLUL, GNA13, GNAI1, GNAI2, GNAI3, GNB4, GNG11, GNG12, GNG2, GNS, GOLGA5, GOLGA6L4, GON4L, GORAB, GPAM, GPAT2, GPATCH11, GPBAR1, GPD1, GPN1, GPN3, GPNMB, GPR146, GPR153, GPR183, GPR21, GPR4, GPR42, GPX1, GPX3, GPX4, GRAPL, GRINA, GRK3, GRK5, GSC, GSE1, GSN, GTF2E2, GTF3A, GTF3C3, GTPBP2, GUCD1, GUCY1A2, GUSB, GYPC, GYPE, GYS2, H2AJ, H6PD, HACD2, HACL1, HADH, HAUS1, HAUS2, HAUS3, HAVCR2, HBEGF, HBP1, HCAR1, HCFC2, HDAC7, HEATR1, HEATR5B, HEBP1, HEBP2, HECA, HECTD3, HELQ, HERPUD2, HEXA, HEXB, HEXD, HEY1, HGSNAT, HIBADH, HIC1, HIF3A, HILPDA, HINT2, HIP1, HIPK3, HIVEP1, HK2, HLA-DMA, HLA-DMB, HLA-DPA1, HLA-DPB1, HLA-DRA, HLA-DRB1, HLA-DRB5, HLA-E, HLX, HMCES, HMGB1, HNMT, HNRNPA0, HNRNPUL1, HOOK2, HOXB7, HOXC11, HOXC12, HOXC4, HOXC5, HOXC6, HOXC9, HOXD3, HOXD4, HOXD8, HPGDS, HPS3, HRCT1, HSD17B11, HSD3B7, HSPA12B, HSPB2, HSPB6, HSPG2, HTR1F, HTRA2, HTRA3, HTRA4, HUS1, HYAL2, HYCC1, IAH1, IARS2, ICAM2, ICE2, IDH1, IFI16, IFI27, IFIT5, IFITM1, IFITM3, IFNAR1, IFNAR2, IFNGR1, IFNGR2, IFT52, IGF1, IGF2, IGFBP3, IGFBP4, IGFBP5, IKBKB, IL15, IL15RA, IL1R1, IL6ST, IMPDH1, INHBB, INO80D, INPP4B, INPP5K, INSIG1, INVS, IPMK, IPO11, IRAK2, IRAK3, IRAK4, IREB2, IRF2, IRS2, IRX1, IRX6, ISLR, ISY1, ITCH, ITGA7, ITGB1, ITGB1BP1, ITGB5, ITIH5, ITM2B, ITPKC, ITPRIP, ITPRIPL2, ITSN1, JADE1, JAG1, JAGN1, JAK1, JAK2, JAM2, JCAD, JDP2, JUN, KANK3, KAT6A, KBTBD2, KCNE4, KCNJ8, KCNMB3, KCTD12, KCTD18, KCTD20, KDM5A, KDM7A, KDR, KDSR, KIAA0040, KIF26A, KIF7, KIRREL1, KL, KLB, KLF11, KLF2, KLF6, KLF7, KLF9, KLHL20, KLHL24, KLHL25, KLLN, KMT2E, KRCC1, KRTAP13-4, KYAT3, L3HYPDH, LACTB, LAIR1, LAMA2, LAMA4, LAMB2, LAMC1, LAMP1, LAP3, LAPTM4A, LASP1, LATS1, LATS2, LCN10, LCN6, LDB2, LDLRAD2, LDLRAD3, LEP, LEPROT, LETMD1, LGALS1, LGALS12, LGALS3, LGALS8, LGMN, LHFPL2, LHFPL6, LHX6, LIFR, LILRB5, LIMA1, LIMS1, LIPA, LIPE, LMCD1, LMF2, LMNA, LMX1A, LNPEP, LNPK, LNX1, LONRF1, LOX, LOXL2, LPAR6, LPL, LRIG3, LRP1, LRP5, LRRC1, LRRC32, LRRC57, LRRC58, LRRC70, LRRC8C, LRRN4CL, LSG1, LSM6, LSM8, LSS, LTBR, LTN1, LTV1, LUM, LVRN, LY96, LYRM4, LYST, LYVE1, M1AP, MAFB, MAFF, MAML2, MAN1A1, MAN2B1, MANEA, MAP1LC3B, MAP1LC3C, MAP3K11, MAP3K2, MAP3K3, MAP3K6, MAP3K8, MAP4K3, MAPKAPK5, MARCHF2, MARCHF5, MAS1L, MAST4, MASTL, MBD2, MBNL1, MCAM, MCCC1, MCM9, MCMBP, MCOLN1, MCTP1, MCUB, MDFI, MDFIC, MDM2, ME1, MECOM, MED13L, MED15, MED30, MED4, MED8, MEDAG, MEF2A, MEOX1, MEOX2, MESP1, MEST, MET, METRNL, METTL5, MFAP2, MFAP3, MFAP5, MFNG, MFSD1, MGAT1, MGLL, MGMT, MGST1, MGST3, MIDEAS, MIER1, MIF4GD, MIS18BP1, MITF, MKLN1, MLKL, MLX, MLXIPL, MMD, MMP14, MMP19, MMP2, MMP27, MMP3, MMRN1, MMRN2, MOB1A, MOCS1, MOGAT1, MPZL1, MRAP, MRE11, MRGPRX2, MRRF, MRTFB, MS4A2, MS4A4A, MS4A4E, MS4A6A, MS4A7, MSH3, MSR1, MSX1, MT1A, MT1M, MTARC1, MTHFD1, MTIF3, MTMR12, MTMR14, MTMR2, MTSS1, MVB12A, MX2, MXRA8, MYC, MYCBP2, MYCT1, MYEOV, MYH9, MYL12B, MYL5, MYLIP, MYMX, MYNN, MYO1B, MYO1C, MYO1E, MYO5C, MYOF, MYSM1, NABP1, NADK, NAGLU, NANOS1, NAV1, NBEAL1, NCBP3, NCK1, NCOA3, NCOA7, NCSTN, NECAP2, NEDD9, NEGR1, NEK3, NEURL1B, NEURL2, NFIB, NFIL3, NFKB1, NFKBIA, NFU1, NHEJ1, NHLRC3, NID1, NINJ2, NIPBL, NIPSNAP3A, NIPSNAP3B, NIT2, NKTR, NMB, NMD3, NME2, NMT2, NMUR1, NNMT, NOCT, NOD1, NOP53, NOSTRIN, NOTCH1, NOTCH2, NOTCH3, NOTCH4, NOVA1, NOX4, NPAT, NPC2, NPHP3, NPR1, NPR3, NPY1R, NPY5R, NQO2, NR1H3, NR2F2, NR3C1, NR5A2, NRBF2, NRIP1, NRM, NRN1, NRP1, NRROS, NSA2, NSMAF, NSMCE2, NSMCE4A, NTAN1, NUAK1, NUB1, NUBPL, NUCB1, NUDCD1, NUDT7, NUP107, NUP153, NUP160, NUP54, NXNL1, ODF2L, OLFML1, OLFML2A, OLFML2B, OPN4, OR10Q1, OR10W1, OR1L8, OR9Q1, ORMDL3, OS9, OSBPL10, OSBPL8, OSGIN2, OSMR, OSR2, OSTM1, OXA1L, OXGR1, P2RY14, PABIR1, PABPC1, PAIP1, PAK2, PALMD, PAN3, PARD3B, PARM1, PARP11, PARP12, PARP4, PARVA, PATL1, PBRM1, PC, PCBP1, PCBP2, PCDH18, PCGF6, PCK1, PCNX1, PCOLCE2, PCSK5, PCYOX1, PCYT1A, PDCD1LG2, PDCD6IP, PDCL, PDE2A, PDE3B, PDE8A, PDGFB, PDGFRA, PDGFRB, PDGFRL, PDIA5, PDLIM1, PDP2, PEAK1, PEAR1, PECR, PELI1, PELI2, PEMT, PEPD, PER1, PEX11A, PEX19, PFDN5, PFKFB3, PGD, PGGT1B, PGLS, PGM3, PGRMC2, PHACTR2, PHC3, PHETA2, PHF11, PHF3, PHLDA3, PHLDB1, PHLDB2, PHOSPHO2, PHYKPL, PIBF1, PICALM, PIEZO1, PIGL, PIGT, PIK3C2A, PIK3CA, PIK3IP1, PIK3R1, PIK3R3, PIK3R4, PIKFYVE, PIM3, PKD1L1, PKDCC, PKN1, PKN2, PKN3, PLA2G2A, PLA2G7, PLAAT3, PLAAT5, PLAC9, PLAGL1, PLAU, PLEKHF1, PLEKHG1, PLEKHG6, PLEKHH2, PLEKHO2, PLIN1, PLIN2, PLIN4, PLIN5, PLPP1, PLPP3, PLSCR1, PLSCR3, PLSCR4, PLTP, PLVAP, PLXDC2, PLXNA4, PLXND1, PML, PMM2, PNPLA2, PNPLA3, PNRC2, PODN, POFUT1, POGLUT3, POLE4, POLI, POLK, POLR1E, POLR2E, POLR2G, POLR2L, POLR3C, POLR3GL, POSTN, PPA1, PPARG, PPCS, PPFIA1, PPIL4, PPM1D, PPP1R15B, PPP1R1A, PPP1R3B, PPP2R1B, PPP2R2A, PPP2R5A, PPP3CC, PPP6C, PRCP, PRDX6, PREX2, PRG4, PRICKLE2, PRKAA1, PRKAG1, PRKAR2B, PRKCD, PRKCH, PRKD2, PRKD3, PROCR, PRPF18, PRR5, PRRT4, PRRX1, PRSS36, PRXL2A, PRXL2C, PSAP, PSMA7, PSMB1, PSMB4, PSMD8, PSMD9, PSMG2, PTBP1, PTCHD3, PTEN, PTGDR, PTGER3, PTGER4, PTGES, PTGFR, PTMA, PTPN12, PTPRB, PTPRF, PTPRG, PTPRM, PTPRS, PUS7, PWP1, PXDC1, PXDN, PXN, PYGL, PYROXD1, PYROXD2, QARS1, QNG1, QRICH1, R3HCC1L, RAB13, RAB1A, RAB1B, RAB2A, RAB32, RAB35, RAB3IL1, RAB42, RAB44, RAB5C, RAB7A, RAB8B, RABL3, RACK1, RALB, RALGAPA2, RAMP2, RAMP3, RAP1B, RAP2B, RAPGEF3, RARS2, RASA1, RASA3, RASA4, RASAL2, RASD1, RASIP1, RASL11A, RASSF1, RASSF9, RB1, RBFA, RBIS, RBL2, RBM27, RBM28, RBM42, RBM43, RBM7, RBMS1, RBMS2, RBMS3, RBP4, RBP7, RBPJ, RC3H2, RCL1, RDH5, RECQL, REELD1, RELA, RELL1, REM1, RERE, RERG, RERGL, RETSAT, REV3L, RFLNB, RFTN1, RGL1, RGS13, RGS3, RHOA, RHOJ, RHOQ, RIC1, RIGI, RILPL2, RIMKLB, RIN2, RIOK1, RIPK1, RIPK3, RIPOR1, RIPOR3, RLF, RMND1, RNASE1, RNASE4, RNASE6, RNASEK, RNF122, RNF125, RNF130, RNF135, RNF139, RNF168, RNF169, RNF19A, RNF2, RNF217, RNH1, RNPEPL1, RO60, ROBO4, ROCK1, ROCK2, RPIA, RPL11, RPL12, RPL19, RPL21, RPL22, RPL23, RPL26, RPL27, RPL29, RPL30, RPL32, RPL34, RPL35A, RPL5, RPL7, RPLP2, RPP30, RPS11, RPS12, RPS13, RPS14, RPS15A, RPS20, RPS25, RPS27, RPS6, RPS6KA2, RPS6KB1, RPS9, RRAGC, RRAS2, RREB1, RRN3, RSL1D1, RSU1, RTN4, RTRAF, RUFY1, RUNX1, RXRA, RYK, S100A10, S100A13, S100A4, S100A6, S1PR1, SAMHD1, SAR1A, SASH1, SAV1, SBF2, SCAF11, SCAF8, SCARA5, SCARF1, SCD, SCN4A, SCO1, SCRN2, SCUBE2, SDCBP, SDE2, SEC11A, SEC14L1, SEC24B, SELENON, SELENOP, SELP, SEMA3C, SEMA3G, SENP7, SEPSECS, SEPTIN10, SEPTIN11, SEPTIN2, SERBP1, SERINC3, SERPINF1, SERPING1, SERTAD2, SESTD1, SETBP1, SETD7, SETMAR, SF3A1, SF3B1, SH2B3, SH2D3C, SH3BGRL2, SH3BP5, SH3D19, SH3GL1, SH3GLB1, SH3PXD2B, SH3RF1, SH3TC1, SHANK3, SHC1, SHE, SHLD2, SHMT1, SHOC2, SHOX2, SHPK, SHPRH, SIAH1, SIDT2, SIGLEC1, SIK1, SIK2, SIM1, SIN3A, SIRT1, SKIC8, SLAMF9, SLC10A6, SLC10A7, SLC12A4, SLC14A2, SLC15A5, SLC16A7, SLC19A3, SLC1A5, SLC25A1, SLC25A16, SLC25A24, SLC25A32, SLC25A51, SLC27A3, SLC29A1, SLC29A4, SLC2A3, SLC2A4RG, SLC30A6, SLC30A7, SLC35C1, SLC35E3, SLC35F6, SLC35G2, SLC38A10, SLC39A1, SLC43A3, SLC49A3, SLC66A2, SLC66A3, SLC71A1, SLC7A10, SLC7A2, SLC7A6, SLC9A9, SLCO2B1, SLCO4A1, SLFN11, SLFN12, SLFN5, SLIT3, SMAD1, SMAD2, SMAD3, SMAD5, SMARCD1, SMARCE1, SMIM19, SMIM3, SMNDC1, SMURF1, SMYD4, SNAP23, SNCG, SNED1, SNRK, SNTB2, SNTG2, SNW1, SNX16, SNX17, SNX2, SNX21, SNX29, SNX3, SNX33, SNX6, SNX7, SNX8, SNX9, SOCS2, SOCS5, SORBS3, SOS1, SOX13, SOX17, SOX18, SOX4, SOX5, SOX7, SP1, SP100, SP140L, SP3, SP5, SP7, SPAAR, SPARC, SPART, SPG21, SPNS2, SPON2, SPRED2, SPRY1, SPRY2, SPRY4, SPSB1, SPTBN1, SPTLC1, SPTLC2, SRBD1, SRD5A3, SRFBP1, SRSF11, SRSF3, SRSF4, SSB, SSC4D, ST6GALNAC3, ST6GALNAC6, STAB1, STAG1, STARD9, STAT2, STAT3, STAT5A, STAT5B, STBD1, STEAP4, STING1, STK17B, STK24, STK3, STK32B, STK38, STOM, STON1, STX11, STX12, STX4, STX5, STX7, STYX, SULF2, SUMF1, SUN1, SUN2, SURF4, SVBP, SVEP1, SWAP70, SYDE1, SYF2, SYNE2, SYNE3, SYPL1, SYT15, TACC1, TACR1, TAF12, TAF1B, TAF1D, TAF2, TAF5L, TAF8, TAGLN2, TAL1, TAMALIN, TANGO6, TANK, TAOK1, TAOK2, TAP2, TBC1D15, TBC1D16, TBC1D22A, TBC1D23, TBC1D2B, TBC1D9B, TBCEL, TBX15, TBX18, TCF12, TCF4, TCF7L1, TCF7L2, TCIM, TCN2, TCP1, TEAD1, TEK, TENT2, TENT4A, TESK1, TFEC, TFPI, TGDS, TGFBR2, TGFBR3, TGFBRAP1, THADA, THAP12, THRSP, THSD1, THSD7A, THSD7B, TICAM2, TIE1, TIMM9, TIMP2, TIMP3, TIMP4, TINAGL1, TINF2, TJP2, TK2, TLCD2, TLDC2, TLL1, TLN2, TLR4, TM4SF1, TM4SF18, TM4SF19, TM6SF1, TMA16, TMBIM1, TMBIM4, TMCC3, TMED5, TMEM106A, TMEM109, TMEM132C, TMEM135, TMEM140, TMEM14C, TMEM167B, TMEM179B, TMEM18, TMEM192, TMEM200B, TMEM204, TMEM214, TMEM218, TMEM230, TMEM255B, TMEM273, TMEM35B, TMEM37, TMEM43, TMEM44, TMEM50A, TMEM53, TMEM60, TMEM62, TMOD3, TMSB10, TMT1A, TMTC1, TMX1, TNFAIP1, TNFAIP2, TNFAIP3, TNFAIP8, TNFRSF10A, TNFRSF10B, TNFRSF1A, TNFRSF1B, TNFRSF4, TNFSF10, TNIP1, TNIP2, TNN, TNS2, TNXB, TP53I11, TP53I13, TPD52L2, TPK1, TPR, TPRG1, TPSAB1, TRA2B, TRAF3IP2, TRAF6, TRARG1, TREM2, TRIM38, TRIM4, TRIM8, TRIOBP, TRIP10, TRIP4, TRIQK, TRNAU1AP, TRPC4AP, TRPV2, TSHZ2, TSKU, TSNAX, TSPAN14, TSPAN15, TSPAN4, TTC27, TTC28, TTPAL, TUBB6, TUBGCP3, TULP3, TWF2, TWIST1, TWIST2, TYMP, UACA, UAP1, UBA2, UBA52, UBE2D3, UBE2E2, UBE2Q2, UBE2R2, UBR1, UBXN1, UEVLD, UGGT2, UHRF2, USHBP1, USP15, USP18, USP24, USP25, USP33, USP39, USPL1, UTP15, UTP20, UTP23, UTRN, UVRAG, VAMP3, VAMP5, VAT1, VCPIP1, VEGFB, VEGFC, VENTX, VGLL3, VIM, VIRMA, VIT, VKORC1L1, VPS13B, VPS13C, VPS26A, VPS26C, VPS54, VSX2, VTI1A, VTI1B, VWF, WARS2, WASF2, WASHC2C, WASHC4, WASHC5, WDFY1, WDPCP, WDR11, WDR26, WDR36, WDR43, WDR55, WDR70, WDR81, WHAMM, WIPI1, WNT11, WRN, WTAP, WTIP, WWP1, XRN1, XRN2, XXYLT1, XYLT1, YAP1, YES1, YPEL2, ZBED3, ZBTB14, ZBTB16, ZBTB37, ZBTB8A, ZC3H3, ZC3H6, ZC3H7A, ZCCHC2, ZCCHC4, ZDHHC24, ZDHHC7, ZEB2, ZFAND5, ZFHX4, ZFP36, ZFP36L1, ZFP36L2, ZFYVE1, ZKSCAN8, ZMIZ1, ZMYM5, ZNF100, ZNF136, ZNF160, ZNF217, ZNF219, ZNF22, ZNF26, ZNF267, ZNF277, ZNF333, ZNF343, ZNF354B, ZNF366, ZNF383, ZNF385D, ZNF423, ZNF438, ZNF548, ZNF564, ZNF616, ZNF624, ZNF654, ZNF669, ZNF697, ZNF699, ZNF766, ZNF791, ZNF792, ZNF799, ZNF800, ZNF805, ZNF845, ZNF850, ZNFX1, ZNHIT1, ZSCAN2, ZXDC
Column: 41467_2020_20087_MOESM11_ESM.xlsx-Supplementary_Data_8B-FinucaneSEG_Adipose_Subcutaneous
Caption: S-LDSC. We determined that the non-coding annotations retained the bulk of the overall signals (**8**)  Supplementary Dataset 8

Paper: PMC7721881 (part 49 of 81)
